Paper: PMC3351149
Gene lists read by software from the paper's tables and supplementary files (Rummagene). Names were converted to human gene symbols, whatever the organism studied; row order is not kept.

Column: supp_gkr1271_nar-02459-r-2011-File002.doc-1-gene_name
Caption: Supplementary Data
Genes (49): FASN, C1QBP, ATP5MG, PRDX6, ETFA, VDAC1, SOD2, RAB11B, PRDX1, LDHB, PRDX2, CCT7, SFXN1, LDHA, TRAP1, SHMT2, ALDH2, AK2, TPM3, NDUFAB1, TUFM, PHB1, HSPA9, SLC25A3, TXN, ECH1, ATP5F1D, ATP5F1A, SLC25A6, HSPA1A, SOD1, MRPL12, GOT2, STOML2, KRT5, TIMM13, MRPL49, HSPD1, MDH2, OAT, SLC25A5, LRPPRC, GRPEL1, NME1, PARK7, COX5A, ATP5F1B, PRDX3, MALSU1
